Paper: PMC9835390 (part 3 of 3)
Source: Rummagene, which extracts columns of genes from supplementary tables. Genes are given as human symbols even where the study used another organism, and not in the table's order.

Column: 12967_2023_3872_MOESM1_ESM.xlsx-Table_S16-Table_S16_The_result_of_Spearman_s_rank_correlation_between_replication_stress_signature_and_druggable_genes_in_the_DKFZ-PRAD_cohort
Genes (2143): FGB, KCNV2, GHSR, MBL2, EPHB6, MAPK3, AURKA, SGK2, P3H2, SLC47A1, GSTO2, FLT1, SOD2, TRPV2, MMACHC, IRAK4, SI, CRY1, GLS2, AHR, GLYATL1, SLC25A10, GJC3, CACNG3, HTR5A, TRHR, ACHE, HTR2C, PTGES, TNNC1, NSDHL, TYK2, KCNH7, NDUFA13, NOX1, KCNG1, SERPINC1, PPIA, FGA, PTK6, SLC2A1, ITGA2, CDK4, GLRA2, MTHFD1, KCNJ8, BCAT2, MST1R, VEGFA, THNSL1, GRIN2C, GRIK3, RPS6KA6, DPP7, ATP1B1, TYR, GPX5, GATB, PDE6A, RORA, PAICS, ACTR3, TOP1, DYRK1B, NPEPPS, EHHADH, NEDD4, TRPC6, TLR7, GMPS, LIPE, PLCB2, FGG, AADAT, NFKB2, CATSPER2, HMGB1, HAPLN3, DDAH1, PSENEN, OGFOD2, FTCD, CTSG, GPR143, NDUFA8, KCNA10, SDSL, CLK1, PRKCE, SLC6A3, COXFA4L2, ASRGL1, CDK8, HSD17B3, PLK2, SLC16A7, PRKAG3, EP300, IMPDH2, TPSAB1, UCKL1, GGPS1, S100A12, THBD, SRC, ADAM28, PTGFR, LARS2, KDM4B, SLC15A2, OPRK1, GGCX, ACVRL1, MCHR1, PSAT1, OAZ2, ATP2A1, GCDH, ABCB1, LTF, GSTK1, CACNB1, TPH1, ARF1, ADRB1, TNF, CDK5, ALK, APH1A, RHOA, CYP11A1, PIP5K1C, AKR1B10, DNMT3B, TRPV6, SLC1A6, RPS6KA2, MYH2, ORM1, PLD2, HNF4A, SLC22A12, MTHFD2, PROZ, CAMK1D, GABRG2, FOLR3, GPX4, EPAS1, KCNK2, PRKAB2, PAK4, FLI1, SLC19A3, AGTR1, CDC25B, OGDH, HTR1F, RDH12, PPIG, NDC80, ADORA2A, ARPC2, ENPEP, CPT1B, GPR39, ATIC, ANXA5, GABRE, ALKBH3, RAPGEF4, CHRNA1, CDC25C, KCNC4, TCF4, SELL, FLT3, POLE4, CA13, GRID2, NDUFA1, PGD, NDUFB1, PNP, SLC13A1, S1PR5, CHAT, GPX1, AMY2B, IDE, KCNQ1, FOLR2, GLS, VWF, BIRC3, GPBAR1, CALM1, FGFR4, HDAC1, ABL1, IL3, GRIN1, PSMB10, SLC36A1, BCR, KCNMB4, HSD17B7, ADCY2, ATP6V1A, SRR, CYP51A1, CA5B, NOXO1, GOT2, CARM1, TBXAS1, DBH, PDE10A, LIPT1, CNGA3, DOT1L, TACC3, PKLR, LSS, SCNN1D, PTGS2, GJB5, ACP1, GRM4, P2RY13, GNRHR, PRKG1, NFKB1, MTAP, CHRNA7, IDH3A, MAOB, CCL7, GGT1, EDNRA, TYRO3, MKNK2, PRDX5, CDC42BPA, CACNA1C, AXIN1, ERBB4, CCR1, PTPN4, EPHB2, HTR1B, EPHA7, PPP3R2, GRIN3B, GLP1R, TP53, CASP1, PIK3R3, HCAR1, CACNB2, NDUFC1, EIF2A, DKK1, BRD4, KCNJ13, SPHK2, AMT, CYP2C9, TRPC5, OAT, PARP1, PLA2G4A, MMP19, AMY2A, DMPK, MTHFR, GJB2, GJB4, PNLIP, MCCC2, TSSK1B, PFAS, TGM2, KCNN3, SDS, KCNJ14, SLC47A2, MDH2, ALAS2, CALCRL, FOLH1, BDH1, PDE7A, PGGT1B, LTA4H, NR5A1, ACADS, NDUFB6, NPBWR1, NRAS, ABCC2, PRKAA1, POLE3, FASN, ITGA4, ADRA1B, ACO2, ATP1A3, CYBA, DPP4, KCTD16, FDFT1, TUBB4A, SCNN1G, CSNK2A2, CKMT1A, IL17A, NTSR2, MAOA, NCOA2, PTGDR, GPX6, HTR3A, AKT2, CYP27B1, ESR1, PRKAG2, TUBD1, TAC1, STK10, RXRA, KCNMB2, AKR1A1, PTGIR, EPHB1, YARS2, ADCY5, CA5A, PRKDC, USP1, NTRK1, PRKAA2, CHRM3, EARS2, PTGR2, BCAT1, BRD9, NR3C2, GRIN2A, DNMT3A, IGF2R, TACR1, CYCS, CNR2, HSPA5, MELK, PSMA1, TRPV5, CYP2C8, RIPK2, SPTLC1, EBP, NAT10, EPHA5, DHRS4, HSD11B2, RDH11, P4HTM, CHIT1, ENPP1, TLR3, RXRG, RFK, PSMB8, HIBCH, CACNA2D3, SOD1, AGTR2, H6PD, ERBB2, S100A13, MAT1A, HAPLN4, TAAR1, GPR84, NOS2, STK17B, GLB1, IRF3, HBE1, CHRNA5, PRKCH, F7, BRD3, NDUFS5, VDR, TRPC4, PSMD2, PSEN2, PCTP, HSD3B2, NAMPT, THRA, ADRA2C, THRB, UBE2N, NADSYN1, RDH5, IDO1, SCN8A, KDM1A, PNPO, RPS6KA5, RARG, MMP8, CDK15, KCNK12, PIK3R2, TLR2, CTSB, PLCD1, CSNK1G3, CACNB4, STK33, CTSK, GLRX, MAP3K2, P2RY2, ATP2C1, MRGPRX1, PAH, GSTP1, SLC22A6, TSPO, SLC25A5, ACY3, OPRM1, GPRC6A, GSTM5, GLO1, RAMP1, ADAMTS5, NDUFV3, ACTB, SLC7A4, KCNA2, CSF1, GLYAT, SLC15A1, GCSH, CANT1, KDM2A, ATP1A1, FPR1, PDE9A, KCNH2, HAO1, NR1H4, SPHK1, LPAR5, SERPIND1, RDH8, SLC9A1, RGS4, HBA1, MAP1A, GRM6, ITPR3, CA7, PKM, KCNC3, PDK2, KCNQ2, CACNA2D2, CSNK1A1, GLUL, CRHR1, TRPM6, FABP6, PSMB7, HDAC3, SUCNR1, SULT1E1, HAL, SLC3A1, POLR2A, RAB9A, WEE1, HBB, OPRD1, COX6B1, DGAT1, CYP3A43, PRKCQ, SLC25A2, NDUFB2, SLC6A9, MAP3K10, SUCLA2, ATR, GLRB, SCLY, USP14, ACAD8, ACSL3, MTNR1A, OGFOD1, LCT, PGF, POU5F1, PIK3CB, GABBR1, PARP15, ACADSB, GABRG1, AARS2, AKR1C3, RYR1, HCN3, SLC25A18, S100P, DNM1, ITGB2, TAS1R2, CCL8, PPP3CA, BIRC2, EGLN3, NEU1, SQLE, SLC5A11, SLC16A6, P2RY10, LIMK2, FECH, TAT, ALDH7A1, DDAH2, COXFA4, PDE6H, ITPR2, SV2A, CRAT, RAC3, HMMR, B4GALT1, ALOX12, JAK1, FGFR1, PTGER1, PSEN1, EIF4G1, HABP2, HADH, XIAP, DHODH, AGXT, CYP3A7, IDH3B, NFE2L2, CAT, MAP2K1, CA10, RPS6KA1, AGER, SLC6A2, SOAT2, HCN1, SRF, TNFSF13B, SLC15A4, KCNB2, ADIPOR2, MKNK1, SLC25A12, CALCR, USP2, LTC4S, HMGCS2, GBF1, MAP3K1, UCHL5, TUBA4A, SCN5A, TRPA1, PLA2G7, CLCN2, SLC7A3, ADCY1, MTRR, HRH4, CAMK2G, SLC8A1, NDUFA5, NR1I2, SLC1A1, ABCB4, ESRRA, GSTO1, NEU2, NPY5R, ABCC9, LIAS, KRAS, HHAT, ADRA1A, MMP13, SEC14L2, CLCA1, HTR2B, KHK, PRNP, TPMT, CSNK1G2, PLG, CACNG6, MSMO1, ACAN, MYD88, NDUFB5, KCND2, MAP3K6, PDE7B, FAAH, SSTR1, DNM1L, SCNN1A, RBP1, MAPKAPK2, AZGP1, MCOLN3, GJA10, KCNMB1, APAF1, GJB1, CDIPT, NQO1, KCNC2, UCP1, CRHR2, CYP26A1, MMP7, BMP2, GAST, HK2, ALKBH2, PIM1, NCOA1, PKMYT1, AGXT2, CES3, SIRT2, TXNRD1, CARS2, CACNG5, POR, L3MBTL1, KCNK4, GART, PDE4B, DRD1, MYLK, CTSD, MAPK12, PKIA, SRD5A1, SMYD2, CHRM1, IGF1R, PSMA8, GABRB2, NPSR1, KCNQ4, B4GALT3, ITGA2B, CDKL2, GSTM2, SLC2A2, ACADM, TRPM2, UGT1A6, HSPB1, NDUFA2, CA3, TAOK2, SMAD3, GSTM1, NQO2, TACR3, DPYD, TRPM5, GLRA3, KCNJ12, LPL, FADS2, UGCG, P2RY1, IVD, PI4KB, GRM8, HBG1, SLC12A2, RARB, SLC15A3, S1PR4, GABRR1, MDM2, KDR, MTR, PLA2G2A, PI4K2B, P2RX4, RNASE1, STMN4, HPD, GRM7, HIBADH, TGFB1, HSD17B2, PIEZO1, MARK1, HSD17B8, GPX2, DDC, CA6, RAC2, PLK4, PTGIS, CDK5R1, F13A1, ELOVL4, TUBA1B, CHRND, ADH7, MMP26, WASL, BAZ2B, DHCR7, B4GALT4, PDHA2, AOC1, TRPM8, ALDH2, TMLHE, EIF5A, SLC1A7, SCN1B, SEC14L3, KCNH8, IL5, DHPS, TPP2, TUBB6, CA14, KMO, MTNR1B, ABCB11, MAP2, KDM5A, GABRP, HCN2, TRPC3, PRMT5, PDE1C, SCN10A, CASP3, ALDH6A1, CHRNB3, CTNS, KCNK10, RNPEP, NAGLU, PTGER4, AIFM1, MCL1, KCNH1, ADH5, FLNA, CACNA2D1, LPA, ACE, HTR1A, BHMT2, KDM5C, PLA2G2E, F2RL1, STK24, RRM2B, CHEK2, GPX3, CLCNKB, GSTA3, HAGH, SST, NCF2, CACNG8, SLC16A2, AVPR2, KCNK13, CYP4A11, HLA-A, CALCA, ANPEP, TPK1, CBFB, VCP, SEC14L4, TNNC2, TUBA1A, CFTR, HRH3, HSPA1A, GJB3, MAPK13, PSMA2, PDE4D, SCN9A, LDHA, NAE1, CHRM4, SCN1A, SORD, TH, EIF2AK3, APH1B, CCNE1, TUBB, DCK, ORM2, CSK, ERBB3, PSMB6, HSD11B1, NDUFC2, PIM3, L3MBTL3, PTPN6, ATP1B2, TRPC1, ASS1, SLK, BLK, ACY1, EPHB4, EPX, KCNH3, ITGA5, NOX4, PPM1D, LGSN, AQP1, MMP3, GLI1, CMPK1, CCNA2, SLC12A3, NDUFV1, ACAT2, SLC29A1, PDE6D, DRD5, F12, KCNJ4, GANC, S1PR3, CRH, ESD, MCCC1, PIKFYVE, C1QBP, GSK3A, NOS3, ACSS2, EIF4E, MMP15, MAP3K5, TLR8, MAPT, CA8, MC3R, TXN, HCRTR1, GPI, SRPK2, CCNB1, MC5R, IL12A, RHO, A2M, SLC12A1, SMO, MMP1, CCKAR, ROCK1, CPA2, RARRES1, KCNK6, TACR2, PDXDC1, CDA, SCN11A, CYP1A1, SLC6A12, GJA4, BRPF3, SLC18A1, SMAD2, TUBE1, PARP2, AVPR1B, ALOX5, KEAP1, MMAA, ARG2, LCMT1, HPN, SLC38A5, PSMA3, SLC5A2, DHH, NAGPA, CHRM2, OXGR1, UTRN, GJD2, CXCR4, PAPOLA, ADK, PRKAR2B, SHH, PDXK, MDH1, AURKC, DPEP1, NGF, ARAF, M6PR, JAK2, IGSF10, EPHA4, FGR, DAGLB, COX7C, HRH2, MPL, SSTR2, CAMK2A, KDM4A, HDAC11, TNK1, FFAR3, ALAD, P4HA2, PRMT1, KCNQ3, PPP2CA, SLC16A1, RDH13, NR3C1, GRIK2, GRIK4, LTB4R, EIF2AK4, FADS1, PSMB2, GRM2, PYGL, KCNH5, PPIF, COX5A, UTS2R, MYC, IMPA1, PIPOX, PDHA1, ICAM1, CYP11B2, NDUFA11, NDUFB4, MAPK11, NDUFS7, ASIC3, CHRNA9, NDUFB8, HDAC10, TNKS, OPRL1, KDM4E, SLC2A3, PADI3, ESRRB, SCN2B, APC, KCNA3, BRDT, CAD, SNCA, NOS1, IARS2, IL4I1, BRAF, KCNK3, METAP2, HIPK3, FKBP1A, UCP2, CCKBR, KCND3, SLC10A1, CTSF, CACNG7, HCK, HRAS, STS, INSR, AR, GFUS, KCNQ5, PSMA5, SLC25A6, HDC, PORCN, SLC46A1, P3H1, OAZ1, FFAR1, COX7B, PRKCG, PGRMC1, CDKN1A, COX4I1, CACNA1G, RBP4, DRD4, SULT2A1, ALOX5AP, EPHA8, FES, PIK3CD, KCNJ6, BAX, GPR17, ARPC4, PARS2, ATP4A, C5AR1, GABRA3, GRM5, IDH2, COX5B, HTR3B, CXCR2, MMP24, MIF, MET, ABCG1, PI4K2A, MME, GLYATL2, EGF, REG1A, P3H3, PPIC, TRPM4, CTNNB1, NFS1, PKD2L1, NR0B1, PTPN2, UGT3A1, DBI, COMT, KCNJ10, SCN7A, WAS, OTC, ME1, ACKR3, ALDH1B1, ITGB7, PI3, ACSL4, LDLR, UCP3, SLC5A8, RARA, PAK6, FGFR2, NUDT1, TFF2, PYCR2, KCNMB3, PSMB4, ALDH3B2, SRMS, ALDH5A1, KCNA4, CATSPER1, LDHB, UGT1A9, TRPV4, EPHA3, ROCK2, MYBPC3, PIK3C3, MAP3K7, CXCL2, CYTH2, CYP3A4, GSTZ1, P4HB, CA4, GABRB1, CD44, CASR, RPS6KA3, NNMT, NPY2R, PTGR1, P4HA1, GCLM, YES1, PRKACA, AKR1D1, PLAT, CACNA1S, SLC6A5, CHRNB2, NTRK2, ADIPOR1, SLCO1B1, FSHR, AKR1C1, LHCGR, EEF2, SCN3A, HDAC6, CACNA1I, NLRP3, NPC1L1, L3HYPDH, ACACB, AMD1, PKD1, GLRA1, SSTR5, SCN4B, TNK2, PCYT1A, TUBB1, CEL, HDAC9, HDAC2, RPS6KA4, LYZ, BMPR1A, LYN, LIG3, QDPR, CYSLTR2, GJC1, PLOD3, CHRNA2, ACSL1, NGFR, AHCY, MAN1B1, ALAS1, PLOD2, MMP25, PI4KA, KCNK18, GJA9, MARK3, SLC6A11, PHOSPHO1, SUCLG2, BMPR1B, TLR1, SLCO1C1, DNMT1, ATP1A2, SLC13A3, AKR1C2, NDUFS4, CCR5, NEIL1, SENP2, KCNJ5, CTSS, COX7A1, MOCOS, RNASE3, DLD, NDUFS3, GHR, GPER1, ENOX2, GOT1, LRAT, SLC25A4, JAK3, MMP27, SLC25A13, IMPDH1, CYP11B1, CDK3, SH2B3, VCAM1, GPR139, LTB4R2, CATSPER3, PTPMT1, VKORC1, RAC1, ASPH, KCNN4, NARS2, HCRTR2, COX6C, EPHA6, ITGB6, IDH3G, ALDH1A1, TNFSF10, AQP9, STAT3, CYP1A2, HCAR3, GABRG3, NAGK, NFKBIA, PRKAB1, SLC36A2, BHMT, ALDH9A1, PRKAR1A, CLCN1, PYCR1, DAGLA, CASP8, RXRB, PTK2B, PTPN11, HIF1A, CCR2, GRIN3A, CS, GATM, MTOR, NDUFB10, KRTAP5-2, CHRNA10, GFER, DDR1, EIF2S1, P2RY11, MAP4, LCK, FABP4, OXCT2, HSD3B1, ATP1A4, EHMT2, WDR5, GRIA4, MAP3K9, MMP17, EPHA1, KRT7, ADH1A, CSAD, NDUFS8, HS3ST3A1, CTSC, EPHX2, PREP, KCNH4, CES1, BCHE, TOP1MT, CA2, USP9X, FGFR3, STK17A, SLC22A8, SULT2B1, MUC2, G6PD, LCMT2, KLF4, FXYD2, CLCN7, SLCO1B3, MAPK10, INCENP, PPP2CB, GNRH1, PRSS1, CREBBP, GAK, DHFR, RIPK1, GSTA1, CPA1, PRKCI, GPRC5A, ITK, HRH1, BAZ2A, PDE2A, KIT, PDE4A, GABRR2, PTGER2, TXNDC12, MPO, BTK, CYSLTR1, CDK2, MDM4, CREB1, SERPINA6, NALCN, ACLY, CYP2C18, GJB6, SMN1, GLRX2, INSRR, AZIN2, DMD, NCF1, ACTR2, NDUFS1, HPRT1, SPTLC3, SLC16A3, BTRC, XPO1, JUN, MAPK9, PASK, EPHA2, ITGB1, GJA8, DHRS3, TUBA3E, CACNG2, RRM1, TEK, DDX6, ADORA1, GALE, CRY2, TUBA3C, ADAM17, FLT4, AVPR1A, LIG1, GPR18, ASPA, SIRT1, MAP3K11, SCN2A, SLC6A4, SLC6A8, NDUFA6, GRM1, CSNK1D, PTPRS, CDO1, SERPINB3, BIRC5, KDM4C, AKT3, MGMT, OXCT1, PRKCB, EWSR1, KCNK1, BMX, HMOX2, CACNA1F, GAPDH, ELANE, RALA, PDHB, GADL1, CDH5, SIK1, GABRA6, PRKCA, KCNS2, BGLAP, LDHC, B3GAT1, VKORC1L1, UGT1A1, DAPK3, IL12B, SFRP1, NPR1, ABAT, NR1I3, TUBB4B, SLCO2B1, SHMT2, NPY1R, PDGFRA, PAM, KCNK15, CHUK, CYB5R1, TRPM3, BST1, PLA2G6, HDAC4, RGS8, PANX3, TYMS, CYP19A1, RDH14, TUBA3D, CKM, PRC1, EGLN1, CYP17A1, MGLL, LIPF, SIGMAR1, KAT2B, BDKRB1, KCNC1, AKT1, SLC7A11, KIF11, TRDMT1, MAP2K7, UGDH, DYRK1A, BLVRA, GPR55, GSR, GPR119, PYGB, PIK3R1, BRS3, SGK3, PDE4C, SLC5A3, GSTA2, PLA2G1B, C1R, RAD51, NMBR, MMP9, MGST1, PPARA, CSNK2A1, ITPA, PDE6B, MLNR, SPTLC2, CAMK4, NPPB, ALDH18A1, EPHB3, GJD3, DDR2, ITGAL, PIM2, SELP, GAD1, NCF4, ADH4, PRMT6, PAK1, PHYH, CACNG1, TUBB2B, ADRB2, PKD2, HMOX1, CACNB3, PRKX, GABRB3, PTK2, HDAC7, FDXR, PLAU, PLD1, NUAK2, NR2C2, SCN4A, PLAUR, GAD2, FRK, GABRD, SLC25A22, DRD3, IDH1, PLOD1, CCR9, F9, ATP6V1C1, PARP3, KAT2A, FABP2, PGR, ENPP2, IKBKB, GABRA4, P2RX3, SLC1A2, DNPEP, BRD2, MAP4K5, SHBG, FFAR2, INS, NDUFA3, BMP1, FGF2, PSMD1, RRM2, IL5RA, CAMLG, AKR1B1, CDH2, FPGS, FPR2, HAPLN1, FNTA, HINT1, KDM5D, GPX8, ACVR1C, PRKCD, PRLR, TOP2B, FFAR4, SCNN1B, CHD1, GRM3, PSMA6, CMA1, HSP90B1, GABRA5, ADA, CYB5R3, FURIN, ABL2, NDUFS6, GCLC, PBRM1, TOP2A, KCNJ3, PDE8A, MAP2K5, ACAA2, ZACN, CCR3, DARS2, TLR4, BACE1, FGF1, HGS, PDPK1, BLVRB, ACTA1, TBXA2R, MGST2, ERO1A, PTPRE, POLB, PRKCZ, NDUFB9, HTR6, CPS1, PDE5A, MALT1, FDPS, CYP2E1, ALPL, ARG1, USP10, CPB1, MMP14, CYP2B6, GRID1, SLC6A13, MAPK8IP1, CYP2D6, GCK, ROS1, CXCR1, NR5A2, ACVR1B, NDUFB7, TLR9, TK2, SMURF2, CTSL, MMP10, ACVR1, KAT5, CELA1, KCNJ11, ARPC1B, CHEK1, DGKA, SLC18A2, ME2, CYP7A1, CYP21A2, ADORA2B, CRYZ, CHRNG, GRIA1, CDK6, KCNS1, ATP1B3, GJD4, ESRRG, NAGS, NDUFA10, SLC7A2, ASL, C8G, DCN, PAK2, CDK7, SLC16A5, CLK4, GSTM3, RYR3, CALY, KCTD12, SLC29A4, MAPK7, PLCB3, KCTD8, COL1A1, PSMB5, PLCG2, GCGR, RALB, KCNA5, HDAC5, SLC1A3, PIK3CG, CDC42, NEUROD1, GJA3, SLCO1A2, SPR, ACSS1, KCNV1, KCND1, GUCY2C, NTRK3, KCNMA1, SDHA, HTR7, CERK, USP13, MMP20, SEPSECS, CCR4, CENPE, GCAT, RHOC, PHGDH, WNT5A, HTR1E, P2RX7, GNG2, TARS2, CD274, PCCA, IFNG, WARS2, CHRNB1, HCN4, VDAC2, BRD1, CACNA1A, SYK, B4GALT2, PANX2, SCD, PTAFR, TRPV1, FAAH2, CTSA, ABCC8, PDGFRB, AASS, HPGDS, PSMA7, NNT, MBTPS1, CYP3A5, DLG4, GPX7, SSTR4, GSTA4, RPS6KB1, SLC32A1, ABCC1, BIRC7, ME3, PHYKPL, NT5C2, TRPC7, HAO2, PLCG1, SLC12A4, LDHAL6B, TNKS2, ADRA1D, CKB, SDHD, SDHB, BAAT, SLC52A2, DNM2, PPARD, PLK1, OXT, BCL2L1, PON1, CFD, GP9, LSM6, GPR12, CYP2A6, OXTR, GLUD2, FOXM1, CYP1B1, PNKP, CPT1A, KCNB1, TUBB2A, APEX1, POMC, CETP, SGK1, TNFSF11, NT5E, HTR4, MAP2K2, CACNA1B, GRIK5, PDE11A, ASIC2, CNR1, ITPR1, SMPD1, PKN1, GABRA2, CYP2C19, PRDX2, POLE, CACNA2D4, CHRNE, HLCS, GRIK1, GRPR, AKR1C4, CTPS1, IHH, ACAT1, GABBR2, EPHA10, GRIN2D, BBOX1, STK4, F2R, PKN2, ADRA2A, S100A1, PPIB, KRT12, PADI4, ALDH1L1, EZH2, UBA3, ASNS, BDKRB2, ALDH3A2, MYLK2, ABCG2, P2RY12, GNMT, BRPF1, NRP1, SIRT3, CXCL8, COX6A2, KCNJ1, TTK, CCND1, SLC6A7, SLC10A2, ACE2, POLA1, HCAR2, ABHD6, CA1, ODC1, AFG3L2, GSK3B, KCNS3, SLC7A8, PRMT3, CTSV, CACNA1E, STAT1, NFATC1, SLC12A5, IL1B, PYGM, POLE2, S1PR1, NTSR1, KCNJ15, P2RY4, GAMT, NDUFAB1, SLC5A1, PFKFB3, LIF, GNAS, ANO1, NISCH, TPH2, SMOX, SLC16A4, ALDH3A1, CA12, GRIA2, SLC23A2, LPAR2, SAA1, S100A2, RELA, TUBG1, B2M, SGPL1, AOC3, PRODH, MGST3, PROC, PCYT1B, HCRT, HDAC8, PDE1B, PSMA4, PAK3, CHRNA3, CLK3, LRP2, KCNG3, XDH, ASMT, GHRHR, SUCLG1, MMP16, APP, HIF1AN, TGFBR1, LIMK1, PCCB, SLC25A15, DIO1, ALDH1A2, MAPK8, PPCDC, ATP4B, GJC2, NDUFA9, HSP90AA1, GBA1, CYBB, TTR, ZNF215, NDUFA12, PDE8B, LPAR3, KYNU, VCAN, GLUD1, PTGDR2, GSTA5, CA11, PSMB1, SELE, HSD17B4, CSNK1E, OPLAH, RENBP, QPRT, KCNG4, CTDSP1, ALOX15B, EDNRB, LAP3, CACNA1H, HNMT, POLD1, DRD2, CHRFAM7A, SLC19A1, DCLK2, KCNK9, ASIC1, ADRB3, CHRM5, CHRNA6, CLCN3, MTTP, OXER1, F10, CYP2J2, NDUFV2, KDM3A, CKMT2, KCNA1, RET, TREM1, POU2F2, SCN3B, NUAK1, SLC1A4, ALDH4A1, P2RY6, NCAN, CSF2RB, SIGLEC1, UCK2, WWP1, PADI1, POLA2, NR1H3, AOX1, LPAR1, HTR1D, NDUFB3, PDE1A, GABRA1, HSD17B1, GUCY1A2, SOAT1, ELN, MAN2A1, SPIRE2, HSD17B6, ERN1, REN, PDGFD, HADHA, ALDH1A3, AADACL2, GSS, CYP2A13, KCNT2, ALB, MAP3K8, PADI2, CXCR3, MMP21, GM2A, KCNH6, SHMT1, ESR2, GPR35, CTH, GJA1, SLC7A1, KDM6A, KIF18A, GJB7, ACOX1, NR1H2, TUBA8, SMS, KDM6B, FCGR1A, APRT, PANX1, SLC16A8, IL6, NDUFS2, DGAT2, DAO, CD38, GPT, PDXP, CHRNA4, STAT5B, CBS, SLC23A1, KCNA6, SMARCA4, ENTPD3, PECR, BCL2L2, GAPDHS, PTGER3, HPGD, MTFMT, CPT2, HSP90AB1, PROS1, PIK3CA, IL10, SLC1A5, CLCNKA, TRPM7, CBR1, SORT1, CRBN, CACNA1D, SLC13A2, SDHC, PDE3B, KCNN1, BCL2, LY96, SLC7A9, PLK3, TRPV3, RETSAT, CDK1, LYPLA1, HSD17B10, KCNN2, TXK, PC, PLEKHA1, KDM7A, MMP11, CSF1R, ITGAV, ABCA1, PDK1, SLC5A6, GLDC, RORC, ARPC3, LDHAL6A, CDC25A, PSMB11, PRKAG1, F2, CHRNB4, TYMP, TRIO, SLC6A1, GSTM4, MAPK14, CA9, HTR2A, PPARG, PDE6G, RORB, GPT2, PTGS1, EED, KCNA7, ATOX1, HMGCR, COX8A, CALR, CD55, S100B, PDE3A, EGFR, TPO, PHF8, PTPN1, RAF1, ARPC5, GANAB, AMHR2, NEK11, MC4R, ANG, RAPGEF3, ATP2A2, FBP1, PDE6C, DLAT, CDC7, INPP5D, CACNG4, EHMT1, USP7, HSPA8, TUBA1C, KCNG2, MAT2A, MERTK, GLI2, CDK9, SLC2A4, OAZ3, SRPK1, PPIH, SERPINE1, S100A4, MC2R, ANXA1, CATSPER4, MMP2, GPD1, CCL2, SIRT5, RLBP1, SLC22A11, AURKB, TERT, ATM, KCNE1, PSMB9, GAA, GRIA3, PLCL1, KCNF1, RYR2, ADH1B, LRRK2, AXL, FYN, SLC18A3, TGFBR2, SLC19A2, MAPK1, FDX1, PPAT

Column: 12967_2023_3872_MOESM1_ESM.xlsx-Table_S18-Unnamed_4
Genes (59): USP2, ACHE, POLR2A, RARG, HTR4, ATP5F1A, AR, KDR, PDPK1, HDAC1, F2R, EHMT1, JAK2, ASAH1, HMGCR, PIK3CA, CASP3, PPIA, XPO1, HIF1A, AOX1, PRKDC, PTPN1, CDK2, TOP1, ALK, FNTA, PLA2G4A, IGF1R, GSK3B, RRM1, TOP2A, CDK1, ACVR1, CDC25A, EGFR, POLB, HRH1, CNR2, CTSL, MAPK8, CDK4, SIRT1, SMO, GNRH1, GCGR, OPRL1, FLT3, IMPDH1, HSP90AA1, PTK2, MMP13, FOXM1, ADA, PARP1, CACNA1G, IKBKB, ATP2A1, JAK3
